Gene lists read by software from the paper's tables and supplementary files (Rummagene). Names were converted to human gene symbols, whatever the organism studied; row order is not kept.

Genes (439): A2ML1, ABCA8, ABI3BP, ABLIM1, ABTB3, ACTG2, ACTL6A, ADAM12, ADAMDEC1, ADAMTS12, ADH1B, ADH7, AIM2, ANGPTL1, ANLN, ANO1, ANXA1, ANXA3, ANXA9, AOC3, APOBEC3B, APOD, APOE, ASPM, ASPN, ATAD2, ATP13A4, ATP1B1, ATP1B3, AURKA, AURKB, AZGP1, BAMBI, BCAT1, BCL2A1, BGN, BIRC5, BPIFB1, BSPRY, BST2, BTC, BUB1, C1QB, C1orf116, C7, CAPN5, CAPN6, CAPNS2, CASQ2, CBX3, CCL18, CCL20, CCNA2, CD14, CDA, CDC20, CDC25B, CDH11, CDK1, CDKN3, CEACAM5, CENPF, CENPI, CENPM, CENPN, CENPW, CEP55, CFD, CHI3L1, CHST11, CHST2, CILP, CITED2, CKS1B, CLU, CNFN, CNN1, COBL, COBLL1, COL11A1, COL12A1, COL14A1, COL1A1, COL1A2, COL3A1, COL4A1, COL5A2, COL6A3, COL7A1, CPEB3, CPED1, CPXM1, CRABP2, CRCT1, CRYL1, CST1, CST6, CSTB, CTHRC1, CTSC, CXCL1, CXCL11, CXCL17, CXCL8, CYP24A1, CYP27C1, CYP2C18, CYP2C9, CYP3A5, DAPP1, DCBLD1, DDX39A, DEPDC1, DEPTOR, DES, DLGAP5, DLX6, DNAH17, DPT, DSC2, E2F7, ECT2, ENTREP1, EPHX2, EPHX3, ERBB3, EREG, ESM1, ESPL1, EXO1, FAM107A, FAM149A, FAM221A, FAM3B, FAP, FAXDC2, FCGR2A, FHL1, FNDC1, FOLR1, FOXE1, FSCN1, FST, FYCO1, FZD2, G0S2, GALNT12, GBP1, GCNT3, GFRA1, GGT6, GINS1, GINS2, GIPC2, GLTP, GMPS, GNG7, GP2, GPD1L, GPNMB, GPT2, GPX3, GPX7, GREM2, GRHL1, GTSE1, GULP1, GZMB, HELLS, HEY1, HIF3A, HMGB3, HMGCS2, HMGN5, HOMER3, HOXB7, HOXC10, HOXD10, HOXD11, HPGD, ICAM1, ID4, IDO1, IFI27, IFI44, IFI6, IFIT1, IFIT3, IGF2BP3, IGFBP3, IGFL1, IKBIP, IL11, IL1RN, IL33, INHBA, ISG15, ITGB4, ITIH5, ITM2A, IVL, JAM2, KAT2B, KCNS3, KIAA0232, KIF14, KIF18A, KIF20A, KIF23, KIF2C, KIF4A, KLHDC7B, KNL1, KRT13, KRT17, KRTDAP, LAMB3, LAMC2, LAMP3, LAPTM4B, LDB3, LGALS1, LHX2, LIFR, LIMK1, LIPH, LMOD1, LOX, LOXL2, LRP12, LRRC15, LUM, LYPD3, LYVE1, MAGEA1, MAGEA11, MAGEA4, MAGEA6, MAL, MAMDC2, MAOA, MAOB, MCM10, MCM4, MCM7, MECOM, MELTF, MEST, MFAP2, MFAP4, MGLL, MICB, MKI67, MLF1, MMP1, MMP10, MMP11, MMP12, MMP13, MMP3, MMRN1, MRGBP, MRPL47, MSMB, MTFR2, MTURN, MUC1, MUC5B, MYO1B, MYO5A, MYZAP, NCAM1, NCF2, NEK2, NELL2, NETO2, NEXN, NMB, NUCB2, NUF2, OCLN, ODC1, OGN, OLFML2B, OLR1, ORC6, OSMR, P3H1, PAIP2B, PAQR8, PAX9, PCP4, PDK4, PDPN, PHYHD1, PIGR, PIK3C2G, PKIB, PLA2G7, PLAC8, PLAC9, PLAU, PLAUR, PLCB4, PLEKHA6, PLEKHA7, PLN, PLP1, POSTN, PPFIA1, PPL, PPP1R12B, PPP1R14C, PPP1R3B, PPP1R3C, PPP1R9A, PRAME, PRDM16, PRELP, PRKAA2, PROM1, PRR11, PRR15L, PRSS21, PRSS3, PSMB2, PTGFRN, PTGIS, PTHLH, PXDN, RAB31, RAD51AP1, RASEF, RBM47, RBP1, RBPMS2, RCAN2, RDH12, REEP1, RFC4, RGN, RHCG, RNASE7, RPL39L, RUNX2, S100A14, S100A7, S100A7A, S100P, SAMD5, SAMD9, SASH1, SBSN, SCEL, SCGB2A1, SCNN1A, SDK1, SERPINB13, SERPINB3, SERPINB4, SERPINE1, SERPINH1, SFTA2, SGO2, SH3BGRL2, SHCBP1, SHISA2, SHROOM3, SIM2, SLC16A7, SLC39A14, SLC44A3, SLC44A5, SLC4A4, SLC7A2, SOCS1, SORBS1, SORBS2, SORT1, SOST, SPAG5, SPARC, SPC25, SPNS2, SPRR3, ST6GALNAC1, STAT1, STC2, STIL, STK39, SUCLG2, SULF1, SYNM, SYNPO2, TCHH, TCN1, TFF1, TFF3, TFRC, TGFBI, TGFBR3, TGM1, THBS2, THY1, TIAM1, TK1, TMEM100, TMEM132A, TMEM45A, TMEM45B, TMPRSS11D, TMPRSS11E, TNC, TNFAIP3, TNFAIP6, TOP2A, TP53INP2, TP63, TPX2, TREM2, TRIP13, TRNP1, TROAP, TSPAN8, TTK, UBE2C, UBE2T, UBL3, UCHL1, USP53, VSIG2, WDHD1, XK, YEATS2, ZBED2, ZIC2, ZMAT1, ZNF185, ZNF469
Column: DataSheet8.csv--Overlapping_Genes

Paper: PMC12325208 (part 2 of 2)
